Paper: PMC4482623 (part 24 of 41)
Source: Rummagene, which extracts columns of genes from supplementary tables. Genes are given as human symbols even where the study used another organism, and not in the table's order.

Column: pone.0130743.s007.xls-Top_10-Unnamed_4
Genes (1618): A2M ABCC1 ABCC2 ABCC8 ABL1 ACD ACIN1 ACTB ACTL6A ACTR8 ACVR1 ACVR1B ACVR2A ADAM10 ADCY5 ADGRB1 ADORA1 ADPRS ADRB2 AFDN AFF1 AFF4 AGTR1 AGTR2 AHR AKAP10 AKT1 AKT2 ALB ALCAM ALK ALOX5 ALOX5AP ALYREF AMFR AMIGO2 AMOT ANAPC1 ANAPC11 ANAPC2 ANAPC5 ANAPC7 ANK1 ANKRD28 ANP32A ANXA3 ANXA5 AP2A1 AP2B1 AP2M1 AP2S1 APAF1 APBA1 APBB1 APC APEX1 APLP1 APLP2 APOB APOH APP AR ARAP1 ARF6 ARFGAP1 ARFIP2 ARHGAP32 ARHGEF1 ARL3 ARNT ARPC3 ARRB1 ASAP2 ASH2L ATF2 ATF3 ATF4 ATM ATN1 ATP1A1 ATP1B1 ATP4A ATP5F1A ATP5F1B ATP6V1A ATP6V1B1 ATP6V1E1 ATR ATRIP ATXN1 ATXN1L ATXN3 ATXN7 AUP1 AURKA AURKB AXIN1 AZIN1 B2M BACE1 BACH1 BAG3 BAG4 BANF1 BAP1 BARD1 BAX BBS1 BCL10 BCL2L1 BCL3 BCL6 BCR BFAR BIRC2 BLM BLZF1 BMAL1 BMF BMI1 BMPR1B BMPR2 BMX BPTF BRCA1 BRCA2 BRCC3 BRD4 BRSK1 BSG BTF3 BTK BTRC BUD23 C8A CACNA1A CACNG2 CALCOCO2 CALM1 CALM3 CALR CAMK1 CAMK2A CAMK2D CAND1 CAPNS1 CARM1 CASP10 CASP2 CASP9 CAV1 CAV2 CAV3 CAVIN1 CBFA2T3 CBL CBLB CBX1 CBX2 CBX3 CBX4 CBX5 CBX6 CBX8 CCAR2 CCDC85B CCNA1 CCNB1 CCND1 CCNDBP1 CCNE1 CCNT1 CCS CCT2 CCT3 CCT5 CD274 CD28 CD2BP2 CD36 CD4 CD40 CD40LG CD44 CD46 CD59 CD7 CD80 CD81 CD82 CD8A CDC20 CDC23 CDC25A CDC25C CDC34 CDC37 CDC5L CDC6 CDC7 CDC73 CDCA8 CDH1 CDH2 CDHR1 CDK1 CDK11A CDK14 CDK2 CDK20 CDK4 CDK5 CDK6 CDK7 CDK8 CDK9 CDKN1A CDKN1B CDKN2A CDV3 CDYL CEACAM6 CEBPB CEBPE CEBPG CELF2 CEP290 CEP350 CEP70 CEP76 CFLAR CFTR CHAF1A CHAF1B CHD1L CHD3 CHD4 CHD7 CHEK2 CHRNA1 CHRNA4 CHUK CIRBP CITED2 CLIC1 CLIP3 CLNS1A CLTC CNBP CNNM3 CNOT1 CNOT3 CNOT7 CNST CNTN1 CNTN2 COG5 COIL COP1 COPB1 COPG1 COPS2 COPS5 COPS6 COTL1 CPSF1 CPSF2 CPSF6 CR2 CRCP CREB1 CREBBP CREM CRK CRX CRYAB CSE1L CSK CSNK1A1 CSNK1E CSNK2A1 CSNK2A2 CSNK2B CSPG4 CSTA CSTB CTBP1 CTBP2 CTLA4 CTNNA1 CTNNB1 CTNND1 CTR9 CTSB CTTN CUL1 CUL2 CUL3 CUL4B CUL5 CWC22 CXADR CXCL9 CXCR3 CXCR4 CYLD CYTH1 CYTH2 DAB2 DAG1 DAXX DAZ1 DAZAP2 DCAF1 DCK DCN DCTN1 DDB1 DDB2 DDIT3 DDX1 DDX17 DDX21 DDX24 DDX3X DDX42 DDX5 DDX56 DEDD DGKQ DGKZ DHX15 DHX16 DHX9 DLG1 DLG2 DLG3 DLG4 DLGAP1 DNAJA3 DNAJB11 DNMT1 DNMT3A DNMT3B DOT1L DPF2 DPP7 DRD1 DRD3 DRD4 DTNBP1 DTX2 DUSP6 DVL1 DVL2 DYRK1A DYRK1B E2F1 E2F4 EBI3 ECT2 EDAR EDF1 EED EEF1A1 EEF1D EEF1G EFNB3 EFTUD2 EGFR EGLN3 EGR1 EGR2 EHD1 EHD4 EHMT1 EHMT2 EID2 EIF2AK2 EIF2B1 EIF3E EIF4A3 EIF6 ELAVL1 ELF3 ELK1 ELL ELL2 ELOB ELOC ELP1 EP300 EPAS1 EPB41L3 EPHA3 EPHA4 EPHB1 EPHB2 EPN1 EPS15 ERBB2 ERBB3 ERBB4 ERBIN ERCC3 ESR1 ESR2 ESRRA ESRRG ETS1 ETS2 ETV5 EWSR1 EXOC4 EXOC7 EXOC8 EXOSC10 EXOSC4 EXOSC5 EXOSC6 EZH2 EZR F3 FADD FAF1 FANCA FANCC FANCD2 FANCG FANCL FANCM FAS FBL FBLN1 FBLN2 FBXO25 FBXO38 FGFR2 FGR FHL1 FHL2 FHL3 FLNA FLNB FLOT1 FLOT2 FMNL1 FMR1 FN1 FOS FOSL1 FOXA2 FOXP4 FUBP3 FURIN FUS FYN FZR1 G3BP1 GABARAP GABRB1 GABRR1 GADD45A GATA1 GATA3 GATA4 GATAD2B GCH1 GCKR GEM GEMIN4 GFI1 GFI1B GHR GIT2 GJA1 GK GLI1 GLI2 GLI3 GLP1R GMNN GNA12 GNA13 GNAI1 GNAI2 GNAI3 GNAO1 GNAQ GNAZ GNB1 GNB2 GNB4 GNB5 GNG2 GOPC GORAB GP1BA GPHN GPI GPS2 GRB10 GRB14 GRB2 GRB7 GRHL3 GRID2 GRIN2B GRIP1 GRK2 GRK5 GSK3B GSTO1 GTF2A1 GTF2A1L GTF2B GTF2E1 GTF2F1 GTF2H1 GTF2I GTF3C1 GTF3C3 GTF3C4 GTF3C5 GZMB H1-1 H1-2 H2AC18 H2AC20 H2AX H2AZ1 H2BC21 H3-3A H3-4 H3-5 H3C1 H3C14 H4C1 H4C14 H4C16 HBP1 HCFC1 HCST HDAC1 HDAC11 HDAC2 HDAC3 HDAC4 HDAC5 HDAC6 HDAC7 HDAC8 HDAC9 HDLBP HEATR1 HECW2 HEXIM1 HEYL HIC1 HIF1A HINFP HIPK2 HIPK3 HIRA HIVEP1 HLA-A HLA-B HLA-C HLA-DRB1 HLA-E HLA-G HMG20A HMGA1 HMGB1 HMOX1 HNF4A HNRNPA0 HNRNPA1 HNRNPA2B1 HNRNPAB HNRNPC HNRNPD HNRNPF HNRNPH1 HNRNPH2 HNRNPK HNRNPM HNRNPR HNRNPU HNRNPUL1 HOMER3 HOXA1 HOXA5 HOXA9 HOXB9 HOXC13 HOXC9 HOXD4 HRAS HSF1 HSF4 HSP90AA1 HSP90AB1 HSP90B1 HSPA1B HSPA1L HSPA4 HSPA5 HSPA8 HSPA9 HSPB2 HSPB8 HTR1A HTR1D HTT HUS1 HUWE1 ID1 ID2 ID3 IFT38 IGF1R IGFBP3 IK IKBKB IKBKE IKBKG IKZF1 IL12RB1 IL12RB2 IL16 IL1RAP IL2RG IL4 IL4R IL6ST ILF2 ILK IMMT IMPA1 ING4 ING5 INO80C INPPL1 INSR INTS3 INTS6 IPCEF1 IPO11 IPO13 IPO4 IPO5 IQCB1 IRAK1 IRAK2 IRF1 IRF2 IRF3 IRF4 IRF6 IRF7 IRF9 ISL1 ISL2 ITCH ITGA4 ITGA7 ITGB1 ITGB2 ITGB7 ITPR3 ITSN1 JAG1 JAK2 JAM2 JMJD6 JUN JUNB JUP KANSL1 KAT2A KAT2B KAT5 KCNA2 KCNA3 KCNA4 KCNA5 KCNB1 KCNC1 KCND2 KCND3 KCNH1 KCNH2 KCNJ11 KCNJ2 KCNQ1 KDM1A KDM5B KDM6A KEAP1 KHDRBS1 KHSRP KISS1 KIT KLF2 KLRD1 KMT2A KMT5A KNG1 KPNA1 KPNA2 KPNA3 KPNB1 KRAS KRT1 KRT15 KRT5 LATS1 LATS2 LCK LDB1 LDB2 LDOC1 LEF1 LHX3 LIG3 LIG4 LIMK1 LIN37 LIN54 LIN7A LMNA LMNB1 LMO2 LPL LRP2 LRP6 LRPAP1 LRRK2 LSM2 LSM3 LSM7 LUC7L LUC7L2 LY6D LY86 LYAR MACF1 MAD1L1 MAFF MAFG MAFK MAG MAGEA11 MAGED1 MAGI1 MAGI2 MAGI3 MAGOH MAP1LC3A MAP1S MAP2K7 MAP3K11 MAP3K7 MAP4 MAPK14 MAPK3 MAPK6 MAPK7 MAPK8 MAPK9 MAPKAPK2 MAPKAPK5 MARK2 MAST2 MAX MBD1 MBD3 MBD6 MBIP MBP MCM10 MCM2 MCM3 MCM4 MCM6 MCM7 MCRS1 MDC1 MDFI MDM2 MEAF6 MECP2 MED1 MED10 MED12 MED15 MED16 MED17 MED18 MED21 MED24 MED25 MED26 MED28 MED29 MED31 MED4 MED7 MED9 MEF2A MEF2C MEF2D MEIS1 MEN1 MEOX2 METTL14 MGMT MGRN1 MITF MLH1 MLLT3 MLX MME MMP2 MMS19 MNAT1 MORF4L2 MPDZ MPG MPP3 MRE11 MRI1 MRPL58 MSH2 MSL3 MSN MSX1 MTA1 MTA2 MTA3 MTAP MTNR1A MUS81 MUSK MYB MYBBP1A MYC MYCBP MYD88 MYOC MYOD1 MYOG MYPN NAA16 NAA38 NACC1 NBN NCF1 NCF2 NCK1 NCKAP1 NCKIPSD NCOA1 NCOA2 NCOA3 NCOA6 NCOR1 NCOR2 NCSTN NDEL1 NDUFAF3 NECTIN2 NECTIN3 NEDD4 NEDD4L NEDD8 NELFCD NELFE NFE2 NFE2L2 NFKB1 NFKB2 NFKBIA NFRKB NFX1 NFYA NFYC NGFR NHERF1 NHERF2 NHERF4 NHLRC1 NIP7 NKX3-1 NLK NME1 NMI NMNAT1 NOD1 NOL3 NONO NOP2 NOP56 NOS1 NOS2 NOXA1 NPAS2 NPM1 NR0B2 NR1H2 NR1H3 NR1I2 NR3C1 NR4A1 NR4A2 NR5A1 NRF1 NRIP1 NRL NRXN1 NSD2 NSD3 NSF NTHL1 NTM NUB1 NUBP1 NUCB2 NUCLEOLIN NUDT21 NUDT3 NUMB NUP153 NUP205 NUP214 NUP62 NXF1 OGT OIP5 OPTN OTX2 P2RX7 PA2G4 PABPC1 PACSIN1 PAK1 PAK2 PAN2 PARD3 PARP1 PARP2 PAWR PAX3 PAX6 PAXIP1 PBX1 PBXIP1 PCBD1 PCBP1 PCBP2 PCGF2 PCGF6 PCNA PDCD1 PDGFRB PDS5A PDZK1 PELP1 PEX14 PEX19 PFKM PFN1 PGR PHC2 PHF1 PHF5A PIAS1 PIAS2 PIAS3 PIAS4 PICK1 PIK3CA PIK3R1 PIN1 PKD1 PKN1 PLAT PLAU PLCG1 PLG PLK1 PLRG1 PLXNB1 PML PMP22 PNN PNRC2 POLA2 POLD1 POLD2 POLR2A POLR2B POLR2C POLR2D POLR2E POLR2G POLR2H POLR2J POLR3D POM121 POP1 POT1 POU2F1 POU3F2 POU5F1 PPARA PPARG PPARGC1A PPARGC1B PPIA PPM1G PPP1CA PPP1CB PPP1CC PPP1R12A PPP1R9B PPP2CA PPP2CB PPP3CC PPP6R1 PPP6R3 PQBP1 PRDM4 PRKACA PRKAR1A PRKCA PRKCB PRKCD PRKCE PRKCG PRKCI PRKCZ PRKDC PRKG1 PRMT1 PRMT2 PRMT5 PRMT6 PRMT7 PRMT8 PRNP PRP4K PRPF19 PRPF3 PRPF4 PRPF40A PRPF8 PSEN1 PSEN2 PSMA2 PSMA3 PSMA4 PSMA6 PSMB1 PSMB2 PSMB3 PSMC1 PSMC2 PSMC3 PSMC4 PSMC5 PSMD1 PSMD11 PSMD14 PSMD2 PSMD4 PSMF1 PTBP1 PTEN PTGS2 PTK2 PTK2B PTP4A1 PTP4A2 PTPN6 PTPRC PTPRS PUF60 PVR PWP1 PXN PYCARD QKI RAB11A RAB3A RAB5A RAB5C RAB8B RABAC1 RAC1 RAC2 RACK1 RAD1 RAD17 RAD18 RAD21 RAD23A RAD23B RAD50 RAD51 RAD54B RAD9A RAE1 RAF1 RAI1 RALA RALGPS1 RAN RANBP17 RANBP2 RANBP9 RANGAP1 RAP1A RAP1B RAPGEF4 RAPSN RARA RARG RASA1 RASSF1 RB1 RBBP4 RBBP5 RBBP6 RBBP7 RBBP8 RBFOX1 RBL1 RBL2 RBM14 RBM39 RBM4B RBM8A RBMX RBPMS RBSN RBX1 RCC1 RCHY1 RCOR1 RDX RECQL5 RELA RELB RFC1 RFX2 RFX3 RFXANK RGS16 RGS4 RGS9 RHEB RHOA RHOD RHOXF2 RIGI RIMS1 RING1 RIPK1 RLF RLIM RNF10 RNF11 RNF2 RNF20 RNF4 RNF43 RNF7 RNPS1 RORA RPA1 RPA2 RPA3 RPL11 RPL23 RPL23A RPL30 RPL4 RPL5 RPP14 RPS10 RPS13 RPS14 RPS19 RPS2 RPS6 RPS6KA5 RPS6KA6 RPS6KB1 RPS9 RPSA RRAGA RRAGC RRAGD RRAS RRP1B RUNX1 RUNX1T1 RUNX2 RUNX3 RUVBL1 RUVBL2 RXRA RXRB RXRG RYBP RYK RYR2 S100A16 S100A9 S1PR1 SAFB SAFB2 SAP18 SAP30 SAP30BP SARNP SCAND1 SCTR SDC1 SDC2 SDCBP SELENOS SELL SERBP1 SET SETDB1 SF1 SF3A1 SF3A2 SF3A3 SF3B1 SF3B2 SF3B3 SF3B4 SFN SFPQ SGK1 SH3BP4 SH3GL2 SH3KBP1 SHBG SHC1 SIAH1 SIAH2 SIGMAR1 SIN3A SIN3B SIRT1 SIRT2 SIRT3 SIRT6 SIRT7 SIX1 SKI SKIC2 SKIL SKP1 SKP2 SLC12A4 SLC16A1 SLC25A10 SLC25A5 SLC2A4 SLC30A5 SLC31A2 SLC3A2 SLC4A1 SLC7A8 SLC9A1 SLC9A2 SLU7 SMAD1 SMAD2 SMAD3 SMAD4 SMAD5 SMAD6 SMAD7 SMAD9 SMARCA2 SMARCA4 SMARCA5 SMARCAD1 SMARCB1 SMARCC1 SMARCC2 SMARCD1 SMARCE1 SMC1A SMC3 SMN1 SMURF2 SMYD1 SNAI1 SNAP25 SNAPC1 SNAPC3 SNAPC4 SNCA SND1 SNRNP200 SNRNP70 SNRPA1 SNRPB SNRPD1 SNRPD2 SNRPD3 SNRPF SNTA1 SNTB2 SNU13 SNUPN SNW1 SON SORBS1 SOX2 SOX9 SP1 SP3 SPOP SPRY1 SPTBN4 SQSTM1 SRA1 SRC SREBF1 SREBF2 SRF SRPK1 SRPK2 SRRM1 SRRM2 SRSF1 SRSF11 SRSF2 SRSF3 SRSF5 SRSF7 SRSF9 SRY SS18 SS18L1 SSB SSBP3 SSRP1 STAMBP STAT1 STAT3 STAT5A STAT5B STAT6 STK24 STK38 STK39 STUB1 STX1A STX4 STXBP1 SUB1 SUDS3 SUFU SUGP1 SUGT1 SULT1E1 SUMO1 SUMO2 SUMO3 SUPT16H SUPT3H SUPT5H SUV39H1 SUV39H2 SUZ12 SVIL SYK SYNCRIP SYT1 TAB2 TAB3 TAC1 TACR1 TADA2A TAF1 TAF10 TAF12 TAF13 TAF4 TAF5L TAF6 TAF7 TAF9 TAL1 TAP2 TARDBP TAT TBL1X TBP TBPL1 TBXA2R TCEA1 TCEAL1 TCF12 TCF3 TCF4 TCIRG1 TCOF1 TDP2 TEAD1 TEAD2 TEAD3 TEAD4 TERF1 TERF2 TERF2IP TERT TFAP2A TFAP2B TFAP2C TFAP4 TFRC TGFBR1 TGFBR2 TGM2 THBS1 THOC3 THRA THRAP3 THRB TIAM1 TIMELESS TINF2 TIRAP TJP1 TK1 TLE1 TLE2 TLE5 TLR4 TNF TNFRSF14 TNFRSF1A TNFRSF1B TNFRSF25 TNFRSF8 TNIK TNK2 TOMM40 TOP1 TOP2A TOPORS TP53 TP53BP1 TP53RK TP63 TP73 TPR TRA2A TRA2B TRAF2 TRAF3 TRAF5 TRAF6 TRAIP TRAK2 TRIB3 TRIM21 TRIM23 TRIM24 TRIM25 TRIM27 TRIM28 TRIM33 TRIM41 TRIM63 TRIP13 TRIP4 TRIP6 TRMT6 TRPC1 TRPC4 TRPC6 TRRAP TSC22D1 TTBK2 TTN TUBA1A TUBB2A TUBB2B TUBG1 TUFM TXN TXN2 TXNRD1 TYROBP U2AF1 U2AF2 UBC UBD UBE2C UBE2D1 UBE2D2 UBE2D3 UBE2E1 UBE2E3 UBE2I UBE2L3 UBE2N UBE2W UBE3A UBQLN1 UBR5 UCHL5 UHRF2 UIMC1 UNC13A UPF1 UPF2 UPF3A USF1 USP1 USP11 USP15 USP17L2 USP21 USP22 USP26 USP28 USP36 USP39 USP4 USP7 UTP14A VAMP2 VAMP3 VAMP8 VAPA VASP VAV1 VAV2 VCAM1 VCP VDAC1 VDR VHL VIM VKORC1 VPS4B VWF WBP4 WDR48 WDR5 WDR77 WDR82 WIPI2 WWP1 XBP1 XIAP XPO1 XRCC1 XRCC4 XRCC5 XRCC6 XRN2 YAP1 YBX1 YEATS4 YES1 YTHDC1 YWHAB YWHAG YWHAQ YY1 YY1AP1 ZAP70 ZBTB16 ZBTB25 ZBTB3 ZBTB43 ZBTB5 ZBTB9 ZCCHC7 ZFP36 ZFP64 ZHX1 ZHX2 ZMAT2 ZMYM2 ZNF212 ZNF24 ZNF273 ZNF384 ZNF397 ZNF423 ZNF446 ZNF473 ZNF490 ZNF496 ZNF519 ZNF638 ZNRF2 ZNRF3 ZPR1 ZSCAN1 ZSCAN32 ZWINT ZZZ3

Column: pone.0130743.s007.xls-Top_10-Unnamed_5
Genes (1609): AATF ABCF1 ABRAXAS1 ABRAXAS2 ACAD9 ACAT2 ACD ACP1 ACTL6A ACTN4 ACTR8 ADAM10 ADAR ADH5 ADNP ADNP2 ADRB2 AEBP2 AFF1 AGPAT5 AHNAK AICDA AKAP17A AKAP8L AKIRIN2 ALAS1 ALKBH5 ANAPC16 ANKRD37 ANLN ANP32A ANP32B ANP32E ANXA1 AP1AR APBB1 APBB2 APEX1 APEX2 API5 APLP2 APOBEC3C AQR AR ARGLU1 ARID1A ARID1B ARID2 ARID3A ARID4A ARID4B ARID5B ARIH2 ARL2BP ARL3 ARNT ARPP19 ASCC1 ASCC3 ASH1L ASH2L ASPM ASXL2 ATAD2 ATAD5 ATF2 ATF3 ATF4 ATF5 ATF6 ATF6B ATF7 ATF7IP ATM ATN1 ATR ATRIP ATRX ATXN1 ATXN2 ATXN2L ATXN3 BABAM2 BACH1 BAG1 BAP1 BARD1 BASP1 BAZ1A BAZ1B BAZ2A BAZ2B BCAS2 BCCIP BCL11A BCL11B BCL3 BCL6 BCLAF1 BCOR BCORL1 BHLHE40 BLM BMAL1 BMI1 BMS1 BNIP3 BOP1 BPTF BRCA1 BRCA2 BRCC3 BRD2 BRD3 BRD4 BRD7 BRD8 BRF1 BRIX1 BRMS1 BRMS1L BRSK1 BRWD1 BTAF1 BTF3 BYSL CABIN1 CACNA1A CACYBP CALCOCO2 CAMK1 CAND1 CASP8AP2 CBFA2T3 CBFB CBX1 CBX3 CBX4 CBX5 CBX6 CCAR1 CCAR2 CCDC86 CCHCR1 CCNA2 CCNC CCND3 CCNF CCNT1 CCNY CD79B CDC34 CDC42SE2 CDC5L CDC7 CDC73 CDCA2 CDCA4 CDCA7L CDK11A CDK12 CDK13 CDK20 CDK7 CDK9 CDKN2AIP CDV3 CDYL CEBPB CEBPD CEBPG CEBPZ CELF1 CELF2 CENPB CEPT1 CFL1 CGGBP1 CHAF1B CHCHD3 CHD1 CHD1L CHD2 CHD3 CHD4 CHD7 CHD8 CHD9 CHEK2 CHFR CHMP1A CHRAC1 CHTF18 CHTF8 CIB1 CIRBP CIZ1 CKS1B CLK3 CLN3 CLP1 CLSPN CMAS COIL COMMD1 COPS2 COPS3 COPS4 COPS5 COPS6 COPS7A COPS7B COPS8 COTL1 CPNE1 CPS1 CPSF1 CPSF2 CPSF6 CPSF7 CREB1 CREB3L2 CREBBP CREBZF CREM CRTC1 CRY1 CSE1L CSTF1 CSTF2 CTBP2 CTCF CTDP1 CTDSP1 CTDSPL CTNNBL1 CTR9 CUL3 CUL4B CUTC CWC22 CXADR DAB2 DACH1 DAG1 DAP3 DAZAP1 DAZAP2 DCAF1 DCAF17 DCAF6 DCAF7 DDB1 DDB2 DDIT3 DDX1 DDX11 DDX17 DDX18 DDX21 DDX23 DDX24 DDX27 DDX3X DDX41 DDX42 DDX46 DDX47 DDX5 DDX50 DDX52 DDX56 DEK DEPDC1 DESI1 DHX15 DHX33 DHX36 DHX38 DHX8 DHX9 DIDO1 DIP2A DIP2B DKC1 DLD DMAP1 DNA2 DNAJB1 DNAJB11 DNAJB6 DNAJB9 DNAJC7 DNAJC8 DNMT1 DNMT3A DNMT3B DNTTIP1 DNTTIP2 DONSON DPF2 DPP8 DPY30 DR1 DRG1 DTL DTX3L DUSP11 DUSP22 DUSP5 DYRK1A DYRK1B DYRK2 E2F1 E2F4 E2F6 EAPP EBNA1BP2 ECPAS EED EEF1A2 EFTUD2 EGFR EHMT1 EHMT2 EI24 EID2 EIF1AD EIF3L EIF6 ELAC2 ELF2 ELF3 ELK1 ELL ELP1 ELP2 EMD EP300 EP400 EPN3 EPS15L1 ERBB2 ERBIN ERCC2 ERCC3 ERCC4 ERCC5 ERCC6 ERCC8 ERG ERI1 ESCO2 ESR1 ESR2 ESRP2 ESRRA ESRRG ETHE1 ETS1 ETS2 ETV1 ETV4 ETV5 ETV6 EWSR1 EXO1 EXOC8 EXOSC10 EZH1 EZH2 FAM120B FANCA FANCD2 FANCE FANCI FANCL FASLG FBL FBXO11 FBXO25 FBXO3 FBXO7 FBXO8 FEN1 FHL2 FHL3 FIGNL1 FIP1L1 FKBP3 FKBP5 FKBPL FLI1 FLII FLYWCH1 FMR1 FNBP4 FOSL2 FOXC1 FOXM1 FOXN2 FOXP3 FSD1 FSTL3 FTSJ3 FUBP1 FUBP3 FUS FXR1 FYTTD1 GABPA GABPB1 GABRB1 GADD45A GATA1 GATA3 GATAD2A GATAD2B GCM1 GEN1 GET1 GFI1 GLE1 GLYR1 GM2A GMEB1 GNL2 GNL3 GNL3L GNPTAB GOLGA3 GON4L GPS1 GPS2 GPSM2 GRK5 GTF2A1 GTF2B GTF2E1 GTF2E2 GTF2F1 GTF2F2 GTF2H1 GTF2H4 GTF2I GTF2IRD1 GTF3C1 GTF3C2 GTF3C3 GTF3C4 GTF3C5 GTPBP10 GTPBP4 H1-0 H1-1 H1-10 H1-2 H1-3 H1-4 H1-5 H2AC18 H2AC20 H2AC21 H2AC4 H2AX H2AZ1 H2AZ2 H2BC13 H2BC21 H2BC26 H2BC3 H3-3A H3-4 H3-5 H3C1 H3C14 H3C15 H4C1 H4C11 H4C12 H4C13 H4C14 H4C15 H4C16 H4C2 H4C3 H4C4 H4C5 H4C6 H4C8 H4C9 HADHA HAND2 HAT1 HAUS6 HBP1 HCFC1 HDAC1 HDAC10 HDAC11 HDAC2 HDAC3 HDAC7 HDGF HDLBP HEATR1 HECTD2 HECW2 HELLS HELZ HERC2 HES1 HEXIM1 HEYL HIC1 HINT1 HIPK2 HIPK3 HIRA HIVEP1 HLTF HMG20A HMGA2 HMGB1 HMGB2 HMGN1 HMGN2 HNRNPA0 HNRNPA1 HNRNPA2B1 HNRNPA3 HNRNPAB HNRNPC HNRNPCL1 HNRNPDL HNRNPF HNRNPH1 HNRNPH2 HNRNPH3 HNRNPK HNRNPL HNRNPLL HNRNPM HNRNPR HNRNPU HNRNPUL1 HNRNPUL2 HOXA5 HOXC6 HP1BP3 HSF1 HSF2 HSPA2 HSPA4 HSPA4L HSPA5 HSPA9 HSPH1 HTATSF1 HUS1 HUWE1 HYLS1 ICE2 ID3 IFRD1 IFT38 IFT74 IGF2R IK IKZF1 IKZF2 IKZF3 ILF2 ILF3 ING1 ING2 ING3 ING4 ING5 INO80C INTS1 INTS10 INTS11 INTS2 INTS3 INTS6 INTS7 IP6K2 IPMK IPO11 IPO4 IPO5 IPO7 IPO9 IQGAP1 IRF2BP1 IRF2BP2 IWS1 JDP2 JUNB JUND KANSL1 KAT2A KAT2B KATNA1 KCTD13 KDM1A KDM1B KDM2A KDM2B KDM3A KDM3B KDM4A KDM4C KDM5A KDM5B KDM5C KDM6A KEAP1 KHDRBS1 KHDRBS2 KIF20B KIFC1 KLF1 KLF11 KLF13 KLF2 KLF4 KLF5 KLF8 KLF9 KLHL7 KMT2A KMT5A KPNA6 KRR1 KRT18 KRT8 L3MBTL1 L3MBTL3 LAP3 LAS1L LBR LDB1 LDOC1 LEF1 LEMD2 LEO1 LGALS1 LGALS7 LIG3 LIN37 LIN54 LMNB1 LMNB2 LMO2 LPP LRPPRC LRWD1 LUC7L LUC7L2 LUC7L3 LYAR MACROH2A1 MAFG MAFK MAGEA11 MAK16 MAP2 MAPK6 MARCKS MATR3 MBD1 MBD3 MBD4 MBIP MBNL2 MCM10 MCM2 MCM3 MCM4 MCM5 MCM6 MCRS1 MDC1 MDFI MDM4 MDN1 MEAF6 MECP2 MED1 MED10 MED12 MED13 MED14 MED15 MED16 MED17 MED18 MED20 MED21 MED23 MED24 MED25 MED28 MED29 MED4 MED6 MED7 MED9 MEF2A MEF2C MEF2D MEX3B MEX3C MEX3D MGA MGMT MGST3 MIDN MIER1 MKI67 MKNK2 MLH1 MLX MNAT1 MORC3 MORF4L2 MPG MPHOSPH10 MPHOSPH6 MRE11 MRTFA MSH2 MSH5 MSH6 MSN MSRA MSX2 MT1X MTA1 MTA2 MTA3 MTDH MTPAP MTREX MXI1 MYB MYBBP1A MYC MYCBP MYCBP2 MYCN MYEF2 MYNN MYOD1 MYOG MYSM1 N4BP1 NAA10 NAA16 NAA38 NABP1 NACA NACAD NACC1 NAP1L1 NAP1L4 NARF NASP NAT10 NBN NCAPD3 NCOA1 NCOA2 NCOA3 NCOA5 NCOA6 NCOR1 NCOR2 NDUFV3 NEDD8 NEIL2 NEIL3 NELFA NELFB NELFCD NELFE NF1 NF2 NFE2L1 NFIB NFIC NFRKB NFX1 NFYA NFYB NFYC NHP2 NIFK NIP7 NIPBL NKRF NKX3-2 NLK NMI NOB1 NOC2L NOL6 NOL7 NOLC1 NONO NOP14 NOP2 NOP56 NOP58 NPAT NR0B2 NR1D1 NR1D2 NR1H3 NR1I2 NR2C1 NR2F1 NR2F2 NR3C2 NR4A1 NR5A1 NRBP1 NRF1 NRIP1 NSD2 NSD3 NSMCE2 NSMCE3 NSUN2 NTRK1 NUAK1 NUB1 NUCKS1 NUCLEOLIN NUDT21 NUFIP2 NUP153 NUP155 NUP188 NUP205 NUP35 NUP50 NUP62 NUP62CL NUP93 NUSAP1 NXT1 NXT2 OGA OGFR OIP5 P3H1 PA2G4 PABPC4 PABPN1 PAF1 PAPOLA PARK7 PARP1 PARP12 PARP3 PAX3 PBRM1 PBX1 PCBP1 PCGF1 PCGF2 PCGF3 PCGF6 PCNA PCNP PDCD5 PDCD7 PDE4DIP PEG10 PELO PELP1 PER1 PER2 PES1 PFN1 PGR PHB1 PHB2 PHC2 PHF1 PHF10 PHF12 PHF20 PHF5A PHF6 PHF8 PHLDA1 PHTF2 PIAS1 PIAS2 PIAS3 PIAS4 PIGH PIM1 PIN1 PIN4 PIP4K2C PKD1 PKMYT1 PKN1 PKN2 PLAGL1 PLEKHA1 PLK3 PLRG1 PMS1 PMS2 PNKP PNN POGK POGZ POLA1 POLD1 POLD3 POLE POLE4 POLI POLR1A POLR1C POLR2A POLR2B POLR2C POLR2D POLR2E POLR2F POLR2G POLR2H POLR2J POLR3B POLR3D POLR3F POLR3H POM121 POP1 POP4 POP7 POT1 POU2F1 POU2F2 PPAN PPHLN1 PPID PPIL1 PPIL3 PPM1D PPM1G PPP1R10 PPP1R12A PPP1R7 PPP1R8 PPP2R3B PPP2R5C PPP4C PPP4R2 PPP4R3A PPP6R1 PPP6R3 PPRC1 PRAME PRC1 PRDM16 PRDM4 PREB PRIM2 PRKDC PRP4K PRPF19 PRPF3 PRPF31 PRPF38A PRPF39 PRPF4 PRPF40A PRPF6 PRPF8 PRSS23 PRUNE1 PSEN1 PSME3IP1 PSPC1 PTBP1 PTBP2 PTGS2 PTMS PTPA PTPN14 PTPN2 PTPN23 PTTG1IP PUF60 PUM3 PURA PURB PURG PVR PWP1 PWP2 QKI RACK1 RAD18 RAD23A RAD23B RAD50 RAD51 RAD54B RAD54L2 RAD9A RAE1 RAI1 RALY RANBP1 RANBP3 RARA RARG RASSF1 RAVER1 RB1 RBBP4 RBBP5 RBBP6 RBBP7 RBBP8 RBL1 RBL2 RBM10 RBM12 RBM14 RBM15 RBM17 RBM19 RBM23 RBM25 RBM28 RBM39 RBM4 RBM47 RBM4B RBMX RCC1 RCHY1 RCOR1 RCOR3 RDM1 RECQL4 RECQL5 RERE RETSAT REXO2 RFC1 RFC2 RFC4 RFC5 RFWD3 RFXANK RGS17 RGS20 RIDA RIF1 RING1 RLIM RMDN3 RNF10 RNF11 RNF111 RNF130 RNF14 RNF168 RNF2 RNF20 RNF212 RNF4 RNF40 RNF7 RNF8 RNGTT RORA RPA1 RPA2 RPAP1 RPN2 RPP14 RPP30 RPP38 RPRD1A RPRD2 RPS19BP1 RPS27L RPS6KA4 RPS6KA5 RREB1 RRM2B RRN3 RRP1 RRP12 RRP9 RRS1 RSBN1 RSF1 RSL1D1 RSL24D1 RTCA RTF1 RUNX1 RUNX1T1 RUNX2 RUNX3 RUVBL1 RUVBL2 RXRA RXRB RYBP RYK S100PBP SACS SAE1 SAFB SAFB2 SALL1 SALL4 SAMD4B SAMHD1 SAP18 SAP30 SAP30BP SARNP SART3 SATB1 SATB2 SBDS SBF1 SCAND1 SCP2 SDAD1 SENP1 SENP3 SERBP1 SERTAD2 SESN1 SESN3 SETD1A SETD2 SETD3 SETD7 SETDB1 SETX SF1 SF3A1 SF3A2 SF3A3 SF3B1 SF3B2 SF3B3 SF3B4 SFPQ SH2D4A SHPRH SIN3A SIN3B SINHCAF SIRT1 SIRT2 SIRT6 SIRT7 SIT1 SIVA1 SKI SKIC3 SKIC8 SKIL SLC25A10 SLC2A1 SLC30A5 SLC30A9 SLC4A1AP SLTM SLU7 SMAP2 SMARCA2 SMARCA4 SMARCA5 SMARCAD1 SMARCB1 SMARCC1 SMARCC2 SMARCD1 SMARCD2 SMARCD3 SMARCE1 SMC5 SMC6 SMCHD1 SMNDC1 SMU1 SMYD3 SNAI1 SNAP23 SNAP29 SNAPC1 SND1 SNIP1 SNRNP200 SNRNP25 SNRNP40 SNRNP48 SNRNP70 SNRPA SNRPA1 SNRPB2 SNRPC SNU13 SNW1 SNX6 SON SORT1 SOX6 SP1 SP100 SP3 SPATA2 SPEN SPIN1 SPOP SPRED1 SRA1 SRCAP SRFBP1 SRPK1 SRPK2 SRRM2 SRRT SRSF1 SRSF10 SRSF11 SRSF2 SRSF3 SRSF4 SRSF5 SRSF6 SRSF7 SRSF8 SRSF9 SSB SSRP1 SSX2IP STAU2 STIP1 STK35 STK38 STRN3 SUB1 SUFU SUMO1 SUMO2 SUMO3 SUMO4 SUPT16H SUPT5H SUPT6H SUPV3L1 SUV39H1 SUZ12 SVIL SYF2 SYMPK SYNCRIP TADA2B TAF1 TAF15 TAF1A TAF1B TAF2 TAF5L TAF6 TAF6L TAF7 TAF9 TAL1 TAOK2 TARBP1 TARDBP TBCA TBL1XR1 TBP TBPL1 TCEA1 TCEAL8 TCERG1 TCF12 TCF20 TCF25 TCF3 TCF4 TCF7L2 TCOF1 TDG TDP1 TDP2 TEAD2 TERF1 TERF2 TERF2IP TERT TFAP2A TFAP2B TFAP2C TFAP4 TFCP2 TFDP1 TFIP11 TGFB1I1 THAP11 THAP5 THOC1 THOC2 THOC3 THOC6 THRAP3 TIA1 TIAL1 TIMELESS TIMM50 TLE4 TLE5 TLK1 TLK2 TMBIM6 TMEM109 TMEM115 TMEM38B TMEM43 TMEM97 TMF1 TMPO TNFRSF1A TNIP1 TNK2 TNKS2 TNPO2 TNPO3 TOE1 TOP1 TOP2A TOPBP1 TOPORS TOR1A TOR1AIP1 TOX2 TP53BP1 TP53BP2 TP53RK TPR TPT1 TPX2 TRA2A TRA2B TRAF4 TRAPPC2 TRERF1 TRIB1 TRIM21 TRIM23 TRIM27 TRIM28 TRIM32 TRIM33 TRIM41 TRIM45 TRIM5 TRIM63 TRIOBP TRIP12 TRIP13 TRIP4 TRIP6 TRNAU1AP TRO TRRAP TSC22D1 TSEN34 TSEN54 TSG101 TSNAX TSPYL1 TSPYL2 TSPYL5 TSR1 TTC5 TTLL5 TUBD1 TUT4 TXNDC9 TXNL1 TXNL4B U2AF1 U2AF1L4 U2AF2 UBA2 UBASH3B UBD UBE2B UBE2E3 UBE2I UBE2L3 UBE2T UBE2W UBE3C UBE4B UBN2 UBQLN1 UBQLN2 UBR4 UBR5 UBTF UBXN1 UBXN4 UBXN6 UCHL3 UFM1 UHMK1 UHRF1 UHRF2 UIMC1 UNC45A UNG URGCP USF1 USF2 USP1 USP10 USP11 USP15 USP2 USP21 USP22 USP25 USP28 USP3 USP37 USP39 USP4 UTP14A UTP18 UTP20 UTP23 UTP4 VDR VEZF1 VEZT VPS26C VRK3 WAC WBP4 WDHD1 WDR12 WDR13 WDR18 WDR26 WDR33 WDR36 WDR4 WDR43 WDR48 WDR5 WDR55 WDR62 WDR82 WEE1 WIZ WRN WRNIP1 WTAP WWP2 XAB2 XBP1 XPC XPO4 XPO7 XPOT XRCC1 XRCC2 XRCC5 XRCC6 XRN2 YAF2 YBX1 YBX3 YEATS2 YEATS4 YLPM1 YTHDC1 YY1 YY1AP1 ZBTB14 ZBTB16 ZBTB17 ZBTB18 ZBTB2 ZBTB25 ZBTB33 ZBTB35 ZBTB39 ZBTB41 ZBTB46 ZBTB7B ZBTB9 ZC3H14 ZC3H15 ZC3H18 ZC3H3 ZC3HAV1 ZCCHC7 ZCCHC8 ZCRB1 ZEB2 ZFAND2A ZFHX3 ZFP1 ZFP14 ZFP28 ZFP91 ZFR ZFTRAF1 ZHX1 ZIC2 ZMAT2 ZMYM1 ZMYM3 ZMYND8 ZNF12 ZNF14 ZNF146 ZNF148 ZNF175 ZNF200 ZNF217 ZNF24 ZNF248 ZNF264 ZNF28 ZNF281 ZNF287 ZNF318 ZNF324B ZNF326 ZNF331 ZNF426 ZNF445 ZNF449 ZNF451 ZNF471 ZNF473 ZNF483 ZNF484 ZNF496 ZNF518B ZNF528 ZNF529 ZNF532 ZNF540 ZNF543 ZNF546 ZNF551 ZNF554 ZNF559 ZNF571 ZNF573 ZNF609 ZNF610 ZNF611 ZNF624 ZNF638 ZNF639 ZNF667 ZNF674 ZNF687 ZNF699 ZNF701 ZNF711 ZNF714 ZNF736 ZNF74 ZNF740 ZNF76 ZNF761 ZNF765 ZNF766 ZNF77 ZNF782 ZNF800 ZNF84 ZNF845 ZNF91 ZRANB2 ZSCAN18 ZSCAN32 ZSWIM1
